Gene lists read by software from the paper's tables and supplementary files (Rummagene). Names were converted to human gene symbols, whatever the organism studied; row order is not kept.

Genes (5): CACNA1S, CCDC78, COL6A3, FKRP, LMNA
Column: fnins-15-692482.nxml--Unnamed_6

Paper: PMC8551377
